Gene lists read by software from the paper's tables and supplementary files (Rummagene). Names were converted to human gene symbols, whatever the organism studied; row order is not kept.

Genes (10): ATP5PF F10 F11 F12 F2 F3 F5 F7 F8 F9
Column: JPHAR2014-808167.nxml--Formula_number
Caption: for optimization of different binder in FDTs by direct compression method are shown in **Table 6**  Evaluation parameters for the optimization of Polyvinylpyrrolidone (PVP K-30) or Microcrystalline Cellulose as binder with optimized concentration of Sodium Starch GlycolateWeight variation (IP)F1F2F3F4F5F6F7F8F9F10F11F12F13F14

Paper: PMC4590798
